Paper: PMC7241430
Gene lists read by software from the paper's tables and supplementary files (Rummagene). Names were converted to human gene symbols, whatever the organism studied; row order is not kept.

Column: v1.xml-Table_1-Han_Chinese_Chen_2011_2_Shi_2012_3
Genes (9): AOPEP, DENND1A, FSHR, HMGA2, INSR, LHCGR, THADA, TOX3, YAP1

Column: v1.xml-Table_1-European_2_Day_2015_8
Genes (6): ERBB4, FSHB, KRR1, RAD50, THADA, YAP1

Column: v1.xml-Table_1-European_Meta_Day_2018_9
Genes (12): AOPEP, DENND1A, ERBB4, FSHB, KRR1, MAPRE1, PLGRKT, RAD50, THADA, TOX3, YAP1, ZBTB16
